Paper: PMC6233863
Gene lists read by software from the paper's tables and supplementary files (Rummagene). Names were converted to human gene symbols, whatever the organism studied; row order is not kept.

Column: ccid-11-561.nxml--State_or_province
Caption: results of patients are shown in Figure 1, and demographic data are listed in **Table 1**  Demographic data for the MD patient cohortTXABINVAQCWIMOCAPATNONCOWA
Genes (7): SPARC, CD44, COX5A, CASP4, WHRN, QPCT, AQP1
